Source: Rummagene, which extracts columns of genes from supplementary tables. Genes are given as human symbols even where the study used another organism, and not in the table's order.

Genes (12): CD14, CD19, PECAM1, PDPN, CR2, CD163, CD68, NCAM1, CD34, PTPRC, CD4, CR1
Column: v1.xml-Table_1-Antibody

Paper: PMC3331893
